Paper: PMC6875366
Source: Rummagene, which extracts columns of genes from supplementary tables. Genes are given as human symbols even where the study used another organism, and not in the table's order.

Column: SCI2019-7951696.nxml--Immunophenotype
Caption: a very similar surface marker expression profile by flow cytometry analysis, as shown in **Table 1**  Characterization of the profile of DPSCs, OOMDSCs, and UC-MSCsPositive population (%)+CD31CD34CD45CD73CD90CD105CD166
Genes (6): ALCAM, CD34, NT5E, PECAM1, PTPRC, THY1
